Paper: PMC9745484 (part 1 of 24)
Source: Rummagene, which extracts columns of genes from supplementary tables. Genes are given as human symbols even where the study used another organism, and not in the table's order.

Column: JCSM-13-3106-s005.xlsx-Sheet1-mesenchyme
Caption: Table S4. Cell group genes  Click here for additional data file
Genes (406): ACSS2, ACTA2, ADAM33, ADAMTS10, ADAMTS12, ADAMTS19, ADAMTS2, ADAMTS3, ADAMTS6, ADAMTSL1, ADAMTSL3, ADCY5, ADD3, ADGRE2, AFF1, AFF2, AFF3, AGTR1, AHNAK, AKAP12, ALCAM, ALDH1A2, AMOT, ANGPT1, ANXA1, APBA1, APBB2, APCDD1, APOE, ARHGAP20, ARHGAP26, ARHGAP31, ARHGEF40, ARPC1B, ASPN, ASS1, ATP1A2, ATRNL1, BBS9, BICC1, BMP4, BMP5, BMPER, BNC2, BOC, BRINP1, C1RL, CA10, CACNA1C, CACNA1G, CACNB4, CALCRL, CALD1, CARMIL1, CCBE1, CCDC146, CCDC179, CCDC7, CCDC80, CCDC85A, CCN2, CDC42EP5, CFAP44, CHSY3, CLU, CNTN3, CNTN4, CNTN6, CNTNAP2, COL11A1, COL12A1, COL1A1, COL1A2, COL23A1, COL24A1, COL27A1, COL3A1, COL4A5, COL5A1, COL5A2, COL6A1, COL6A2, COL6A3, COL6A6, COL8A2, COL9A2, COL9A3, COLEC12, CORIN, CPE, CPED1, CREB3L1, CSMD3, CTSC, CTTNBP2, CYP1B1, CYP4X1, DAB2, DCHS2, DHRS3, DIAPH2, DKK2, DLC1, DNM1, DNM3, DOCK4, DOCK5, DOK5, EBF1, EBF2, EBF3, EDNRA, EGFL6, EGFLAM, EGFR, ELN, EMILIN2, EMP1, ENPP3, EOGT, EPHA3, EPHA7, EPSTI1, ERCC1, ERG, ETS1, EVA1B, FAM171B, FAM227B, FAP, FAT4, FBLN2, FBLN5, FBN1, FBN2, FBN3, FBXL13, FBXL14, FBXL7, FGF11, FGF18, FGF7, FLI1, FLNB, FLRT2, FMN1, FMO1, FNDC1, FOS, FOSB, FRMD4A, FSTL1, GALNT13, GAS2, GFPT2, GJA1, GLI3, GLIS3, GOLGA8M, GOLGA8N, GPC4, GPC5, GPC6, GPR176, GRIA3, GUCY1A2, GULP1, HAS2, HDAC9, HECTD2, HECW2, HIC1, HLA-E, HMCN1, HMGA2, HMGCS1, HOXA3, HSD17B14, HTR7, HTRA1, IFI44, IGF1, IGFBP7, IGFN1, IL11RA, INHBA, ISLR, ISM1, ITGA10, ITGA11, ITGA8, ITGAV, ITM2A, ITM2C, ITPR1, JAZF1, JCAD, KCND2, KCNE4, KCTD1, KCTD12, KCTD8, KIAA1217, KIAA1755, KIF26B, KIRREL1, KLF2, KLF6, KLF7, KLF9, L1TD1, LAMA4, LAMB1, LAMC3, LDB2, LDLR, LDLRAD4, LGI1, LINGO2, LOX, LPAR1, LPIN2, LRFN5, LRP1, LRP1B, LRRC17, LRRK1, LSAMP, LTBP3, LUM, MAGI2, MAN1A1, MAP3K1, MAP3K5, MCC, MCTP1, MECOM, MEIS1, MEOX1, MEOX2, MGP, MLF1, MMP16, MTMR11, MXRA5, NAA11, NAV3, NCAM2, NEXMIF, NFATC1, NFATC2, NFIA, NFIB, NFIC, NFIX, NGF, NHS, NHSL2, NID2, NLGN1, NPR2, NR3C1, NRP1, NRP2, NT5E, NUAK1, NUPR1, NYNRIN, OXR1, PAPSS2, PAX9, PCDH18, PCDH9, PCOLCE, PDGFRA, PDGFRB, PDZRN3, PDZRN4, PEAR1, PID1, PIEZO2, PITPNC1, PLA2R1, PLCB4, PLCL1, PLPP3, PLSCR4, PLXDC2, PMEPA1, PNPLA3, POSTN, PPIC, PPP2R2B, PRDM6, PREX2, PRICKLE1, PRKCE, PRLR, PRMT8, PROS1, PRR16, PRRX1, PRRX2, PRSS35, PTH1R, PXDC1, RABGAP1L, RAI14, RASSF8, RBM47, RBMS1, RBMS3, REPS2, RERG, RHOJ, RNF150, RNF207, ROR1, ROR2, RRBP1, RSPO2, RSPO3, S100A10, S1PR3, SAMD5, SATL1, SAXO1, SCARA3, SEMA3A, SEMA5A, SEPTIN6, SETBP1, SFRP2, SH3PXD2B, SHISA6, SHROOM4, SIGIRR, SLC1A3, SLC25A43, SLC7A8, SLC8A1, SLC9A9, SLIT3, SMARCA2, SMOC2, SNCAIP, SNED1, SORBS1, SORCS3, SP100, SPSB1, SRGAP1, SRGAP3, SRPX2, SSC4D, ST6GALNAC3, ST8SIA6, STARD8, STAT6, STING1, STK32A, STK32B, STOM, SULT1E1, SVEP1, SVIL, SVIP, SYNPO, SYT10, TAPBP, TC2N, TENT5A, TFPI, TGFB2, TGFBI, TGFBR3, THSD7A, TLL1, TMEFF2, TMEM26, TNS1, TNS2, TNS3, TOX, TPM1, TRABD2B, TRIM38, TRPC7, TRPS1, TSHZ2, TTC39B, TWIST1, TWIST2, UBASH3B, UNC5C, UNC5D, VCAM1, VCL, VGLL4, WNT11, WNT5B, ZFHX3, ZFP36, ZIC1, ZIC2, ZIC4

Column: JCSM-13-3106-s005.xlsx-Sheet1-Unnamed_1
Caption: Table S4. Cell group genes  Click here for additional data file
Genes (405): ACSS2, ACTA2, ADAM33, ADAMTS10, ADAMTS12, ADAMTS19, ADAMTS2, ADAMTS3, ADAMTS6, ADAMTSL1, ADAMTSL3, ADCY5, ADD3, ADGRE2, AFF1, AFF2, AFF3, AGTR1, AHNAK, AKAP12, ALCAM, ALDH1A2, AMOT, ANGPT1, ANXA1, APBA1, APBB2, APCDD1, APOE, ARHGAP20, ARHGAP26, ARHGAP31, ARHGEF40, ARPC1B, ASPN, ASS1, ATP1A2, ATRNL1, BBS9, BICC1, BMP4, BMP5, BMPER, BNC2, BOC, BRINP1, C1RL, CA10, CACNA1C, CACNA1G, CACNB4, CALCRL, CALD1, CARMIL1, CCBE1, CCDC146, CCDC179, CCDC7, CCDC80, CCDC85A, CCN2, CDC42EP5, CFAP44, CHSY3, CLU, CNTN3, CNTN4, CNTN6, CNTNAP2, COL11A1, COL12A1, COL1A1, COL1A2, COL23A1, COL24A1, COL27A1, COL3A1, COL4A5, COL5A1, COL5A2, COL6A1, COL6A2, COL6A3, COL6A6, COL8A2, COL9A2, COL9A3, COLEC12, CORIN, CPE, CPED1, CREB3L1, CSMD3, CTSC, CTTNBP2, CYP1B1, CYP4X1, DAB2, DCHS2, DHRS3, DIAPH2, DKK2, DLC1, DNM1, DNM3, DOCK4, DOCK5, DOK5, EBF1, EBF2, EBF3, EDNRA, EGFL6, EGFLAM, EGFR, ELN, EMILIN2, EMP1, ENPP3, EOGT, EPHA3, EPHA7, EPSTI1, ERCC1, ERG, ETS1, EVA1B, FAM171B, FAM227B, FAP, FAT4, FBLN2, FBLN5, FBN1, FBN2, FBN3, FBXL13, FBXL14, FBXL7, FGF11, FGF18, FGF7, FLI1, FLNB, FLRT2, FMN1, FMO1, FNDC1, FOS, FOSB, FRMD4A, FSTL1, GALNT13, GAS2, GFPT2, GJA1, GLI3, GLIS3, GOLGA8N, GPC4, GPC5, GPC6, GPR176, GRIA3, GUCY1A2, GULP1, HAS2, HDAC9, HECTD2, HECW2, HIC1, HLA-E, HMCN1, HMGA2, HMGCS1, HOXA3, HSD17B14, HTR7, HTRA1, IFI44, IGF1, IGFBP7, IGFN1, IL11RA, INHBA, ISLR, ISM1, ITGA10, ITGA11, ITGA8, ITGAV, ITM2A, ITM2C, ITPR1, JAZF1, JCAD, KCND2, KCNE4, KCTD1, KCTD12, KCTD8, KIAA1217, KIAA1755, KIF26B, KIRREL1, KLF2, KLF6, KLF7, KLF9, L1TD1, LAMA4, LAMB1, LAMC3, LDB2, LDLR, LDLRAD4, LGI1, LINGO2, LOX, LPAR1, LPIN2, LRFN5, LRP1, LRP1B, LRRC17, LRRK1, LSAMP, LTBP3, LUM, MAGI2, MAN1A1, MAP3K1, MAP3K5, MCC, MCTP1, MECOM, MEIS1, MEOX1, MEOX2, MGP, MLF1, MMP16, MTMR11, MXRA5, NAA11, NAV3, NCAM2, NEXMIF, NFATC1, NFATC2, NFIA, NFIB, NFIC, NFIX, NGF, NHS, NHSL2, NID2, NLGN1, NPR2, NR3C1, NRP1, NRP2, NT5E, NUAK1, NUPR1, NYNRIN, OXR1, PAPSS2, PAX9, PCDH18, PCDH9, PCOLCE, PDGFRA, PDGFRB, PDZRN3, PDZRN4, PEAR1, PID1, PIEZO2, PITPNC1, PLA2R1, PLCB4, PLCL1, PLPP3, PLSCR4, PLXDC2, PMEPA1, PNPLA3, POSTN, PPIC, PPP2R2B, PRDM6, PREX2, PRICKLE1, PRKCE, PRLR, PRMT8, PROS1, PRR16, PRRX1, PRRX2, PRSS35, PTH1R, PXDC1, RABGAP1L, RAI14, RASSF8, RBM47, RBMS1, RBMS3, REPS2, RERG, RHOJ, RNF150, RNF207, ROR1, ROR2, RRBP1, RSPO2, RSPO3, S100A10, S1PR3, SAMD5, SATL1, SAXO1, SCARA3, SEMA3A, SEMA5A, SEPTIN6, SETBP1, SFRP2, SH3PXD2B, SHISA6, SHROOM4, SIGIRR, SLC1A3, SLC25A43, SLC7A8, SLC8A1, SLC9A9, SLIT3, SMARCA2, SMOC2, SNCAIP, SNED1, SORBS1, SORCS3, SP100, SPSB1, SRGAP1, SRGAP3, SRPX2, SSC4D, ST6GALNAC3, ST8SIA6, STARD8, STAT6, STING1, STK32A, STK32B, STOM, SULT1E1, SVEP1, SVIL, SVIP, SYNPO, SYT10, TAPBP, TC2N, TENT5A, TFPI, TGFB2, TGFBI, TGFBR3, THSD7A, TLL1, TMEFF2, TMEM26, TNS1, TNS2, TNS3, TOX, TPM1, TRABD2B, TRIM38, TRPC7, TRPS1, TSHZ2, TTC39B, TWIST1, TWIST2, UBASH3B, UNC5C, UNC5D, VCAM1, VCL, VGLL4, WNT11, WNT5B, ZFHX3, ZFP36, ZIC1, ZIC2, ZIC4

Column: JCSM-13-3106-s005.xlsx-Sheet1-muscle
Caption: Table S4. Cell group genes  Click here for additional data file
Genes (290): ABCC9, ABCG1, ABLIM3, ACADL, ACOT11, ACTC1, ACTN2, ACVR2A, ADAM28, ADAMTS20, ADAMTS5, ADGRA1, AFAP1L1, AKR1C1, AKR1C2, AKR1C3, ALPK2, ALPK3, ARHGAP18, ARHGAP9, ARMC3, ARPP21, ASB5, ATP2A1, ATP2B1, B4GALNT3, BBOX1, BCL11B, BICDL1, BLCAP, BMPR1B, C10orf90, C1QTNF7, CACNA1S, CACNA2D1, CACNA2D4, CAP2, CASQ2, CASS4, CASZ1, CCDC141, CCNG2, CD82, CD96, CDH15, CDH7, CDK15, CELF2, CFL2, CHD7, CHODL, CHRNA1, CHRNB1, CHRND, CHRNG, CLCN5, CLSTN2, COBL, COL19A1, COL25A1, COQ8A, CPM, CYB5R1, DACH1, DES, DGKB, DLG2, DNAH17, DOCK6, DOCK9, DOK7, DSCAML1, DUSP10, DYSF, ECHDC2, EFHD2, EHBP1L1, EMC10, ENO3, ENPP1, ERBB3, EYA1, EYA2, EYA4, EZR, FASTKD1, FAT1, FGD4, FGF10, FGF13, FGF9, FGFR4, FLRT1, FNDC5, FOXO1, FOXP2, FREM2, FRMD3, FRMPD1, FST, FSTL4, GABRB3, GADL1, GATM, GCNT1, GEN1, GLI1, GLRB, GPA33, GPRIN3, GRAMD1B, GREM2, GREP1, GSG1L, HES6, HEYL, HIPK4, HS6ST2, IGDCC4, INPP4B, ITGA4, ITGA7, ITGB6, ITIH5, JAM3, JPH1, JPH2, JSRP1, KCND3, KCNN2, KIF24, KLHL13, KLHL14, KLHL31, KLHL41, KREMEN1, KREMEN2, LDB3, LDLRAD3, LFNG, LHFPL6, LMOD3, LRIG1, LRP5, LRRC3B, LRRFIP1, LZTS1, MACROD1, MAMSTR, MAN1C1, MAP4K1, MARCHF3, MB21D2, MEF2C, MEGF10, MET, MICAL1, MICAL2, MLIP, MMP23B, MRLN, MSR1, MTHFD1L, MYH3, MYL1, MYL4, MYLK4, MYO18B, MYOG, MYOM3, MYOZ2, MYPN, NCOA1, NEB, NECTIN1, NES, NEXN, NKAIN4, NNAT, NPNT, NRK, NTF3, NTN5, NXPH2, OLFML2A, OLFML2B, ORC4, OVCH1, P3H2, PALM2AKAP2, PALMD, PARM1, PAX7, PC, PDE1C, PDGFA, PDGFC, PDLIM3, PITPNM3, PITX2, PITX3, PKP4, PLAC1, PLS3, PLXNA2, POLA1, POPDC1, PPFIA4, PRELID3A, PRKCB, PRUNE2, PSEN2, PTGFR, PUS7, RALYL, RAPSN, RASSF3, RASSF4, RBM20, RBM24, RCL1, RELL1, RGS7, RIF1, RYR1, RYR2, SCN7A, SEMA3D, SEMA6B, SEPTIN4, SETD7, SGCA, SGCD, SHD, SHISA9, SIM1, SKP2, SLC16A10, SLC24A2, SLC24A3, SLC38A5, SLC7A2, SLC8A3, SLF2, SMC6, SMOC1, SMYD1, SNTG2, SOX6, SPAG6, SPATS2L, SRL, SRPK3, ST6GALNAC5, ST7, STARD13, STC1, STC2, STK26, STYXL2, SYN2, SYNE3, SYTL3, TANC1, TEAD4, TMEM131L, TMEM232, TMTC1, TNC, TNNI1, TNNT1, TNNT2, TNNT3, TNPO1, TPM2, TRDN, TRIM55, TRIM72, TRPA1, TSHZ3, TSPAN12, TSPAN33, UNC45B, USP6, VGLL2, VGLL3, VWCE, WDR43, ZEB2, ZNF536

Column: JCSM-13-3106-s005.xlsx-Sheet1-Unnamed_4
Caption: Table S4. Cell group genes  Click here for additional data file
Genes (287): ABCC9, ABCG1, ABLIM3, ACADL, ACOT11, ACTC1, ACTN2, ACVR2A, ADAM28, ADAMTS20, ADAMTS5, ADGRA1, AFAP1L1, AKR1C1, AKR1C2, AKR1C3, ALPK2, ALPK3, ARHGAP18, ARHGAP9, ARMC3, ARPP21, ASB5, ATP2A1, ATP2B1, B4GALNT3, BBOX1, BCL11B, BICDL1, BLCAP, BMPR1B, C1QTNF7, CACNA1S, CACNA2D1, CACNA2D4, CAP2, CASQ2, CASS4, CASZ1, CCDC141, CCNG2, CD82, CD96, CDH15, CDH7, CDK15, CELF2, CFL2, CHD7, CHODL, CHRNA1, CHRNB1, CHRND, CHRNG, CLCN5, CLSTN2, COBL, COL19A1, COL25A1, COQ8A, CPM, CYB5R1, DACH1, DES, DGKB, DLG2, DNAH17, DOCK6, DOCK9, DOK7, DSCAML1, DUSP10, DYSF, ECHDC2, EFHD2, EHBP1L1, EMC10, ENO3, ENPP1, ERBB3, EYA1, EYA2, EYA4, EZR, FASTKD1, FAT1, FGD4, FGF10, FGF13, FGF9, FGFR4, FNDC5, FOXO1, FOXP2, FREM2, FRMD3, FRMPD1, FST, FSTL4, GABRB3, GADL1, GATM, GCNT1, GEN1, GLI1, GLRB, GPA33, GPRIN3, GRAMD1B, GREM2, GREP1, GSG1L, HES6, HEYL, HIPK4, HS6ST2, IGDCC4, INPP4B, ITGA4, ITGA7, ITGB6, ITIH5, JAM3, JPH1, JPH2, JSRP1, KCND3, KCNN2, KIF24, KLHL13, KLHL14, KLHL31, KLHL41, KREMEN1, KREMEN2, LDB3, LDLRAD3, LFNG, LHFPL6, LMOD3, LRIG1, LRP5, LRRC3B, LRRFIP1, LZTS1, MACROD1, MAMSTR, MAN1C1, MAP4K1, MARCHF3, MB21D2, MEF2C, MEGF10, MET, MICAL1, MICAL2, MLIP, MMP23B, MRLN, MSR1, MTHFD1L, MYH3, MYL1, MYL4, MYLK4, MYO18B, MYOG, MYOM3, MYOZ2, MYPN, NCOA1, NEB, NECTIN1, NES, NEXN, NKAIN4, NNAT, NPNT, NRK, NTF3, NTN5, NXPH2, OLFML2A, OLFML2B, ORC4, OVCH1, P3H2, PALM2AKAP2, PALMD, PARM1, PAX7, PC, PDE1C, PDGFA, PDGFC, PDLIM3, PITPNM3, PITX2, PITX3, PKP4, PLAC1, PLS3, PLXNA2, POLA1, POPDC1, PPFIA4, PRELID3A, PRKCB, PRUNE2, PSEN2, PTGFR, PUS7, RALYL, RAPSN, RASSF3, RASSF4, RBM20, RBM24, RCL1, RELL1, RGS7, RIF1, RYR1, RYR2, SCN7A, SEMA3D, SEMA6B, SEPTIN4, SETD7, SGCA, SGCD, SHD, SHISA9, SIM1, SKP2, SLC16A10, SLC24A2, SLC24A3, SLC38A5, SLC7A2, SLC8A3, SLF2, SMC6, SMOC1, SMYD1, SNTG2, SOX6, SPAG6, SPATS2L, SRL, SRPK3, ST6GALNAC5, ST7, STARD13, STC1, STC2, STK26, SYN2, SYNE3, SYTL3, TANC1, TEAD4, TMEM131L, TMEM232, TMTC1, TNC, TNNI1, TNNT1, TNNT2, TNNT3, TNPO1, TPM2, TRDN, TRIM55, TRIM72, TRPA1, TSHZ3, TSPAN12, TSPAN33, UNC45B, USP6, VGLL2, VGLL3, VWCE, WDR43, ZEB2, ZNF536

Column: JCSM-13-3106-s005.xlsx-Sheet1-neuronal; JCSM-13-3106-s005.xlsx-Sheet1-Unnamed_7
Caption: Table S4. Cell group genes  Click here for additional data file
Genes (380): ABAT, ABHD3, ACSBG1, ADARB2, ADCY8, ADD2, ADGRB3, ADGRV1, ADRA1A, AFDN, AIM2, AJAP1, AKAP6, ALK, ANK1, ANKRD20A1, ANKS1B, AP3B2, APC2, APLP1, ARHGEF4, ARL4C, ARNT2, ASTN1, ATCAY, ATL1, ATP10B, BACH2, BICD1, BRINP3, BRSK2, BSN, CACNB2, CACNG4, CACNG7, CADM2, CADM3, CADM4, CADPS, CAMK4, CAMTA1, CCDC198, CCND1, CD200, CDH10, CDH2, CDH4, CDH6, CELF3, CELF4, CHD7, CHL1, CHN1, CLASP2, CLIP1, CLVS2, CNKSR2, CNR1, CNTNAP5, CORO2B, COTL1, CPLX2, CRB1, CRB2, CSMD1, CTNNA2, CTNNA3, CTNND2, CUX2, CXADR, CXXC4, DCC, DCLK2, DCX, DENND5B, DGKI, DISP3, DLGAP2, DNER, DNMT3B, DOCK3, DOCK4, DPF3, DPP10, DPYD, DPYSL2, DPYSL5, DST, DTX4, DUSP6, EBF4, EDNRB, EFNB2, ELAVL2, ELAVL3, ELAVL4, ELOVL2, EPB41L4A, ERBB4, ERC2, ESRRG, ETV1, EVA1A, FABP7, FAM13C, FAM219A, FGF13, FGF14, FGFR2, FHOD3, FMN2, FRMD5, FRMPD4, FRY, FUT9, FZD3, GABRG3, GAD1, GAD2, GALNT16, GALNT8, GAP43, GDAP1, GDPD1, GLCCI1, GLDC, GLYATL2, GNAO1, GNG2, GNG4, GPM6A, GPRC5B, GPT2, GREB1L, GRIA1, GRIA2, GRIA4, GRID1, GRID2, GRIK2, GRIK3, HECW1, HOXB3, HOXD10, ICA1, ID4, IGDCC3, INSYN2B, IQCJ-SCHIP1, IRX2, ITGA2, ITGB8, JAKMIP2, JPH3, KAT2B, KCNB2, KCNH7, KCNH8, KCNIP4, KCNK10, KCNQ2, KCTD16, KIAA1549L, KIAA1958, KIF1B, KIF21A, KIF5A, KIF5C, KIRREL3, KITLG, KLHL1, KLHL32, LAMP5, LHX1, LIMCH1, LRP2, LRP8, LRRC49, LRRC7, LRRC8B, LRRN2, LRRTM4, LSAMP, LUZP2, MAML2, MAP1B, MAP2, MAP3K8, MAP6, MAPK4, MAPT, MARCHF1, MARK1, MAST1, MDGA2, MED12L, MEGF9, MEIS2, METRN, MFHAS1, MGAT5B, MKRN3, MMP16, MOXD1, MSI1, MSI2, MYEF2, MYO3A, MYT1, MYT1L, NALF1, NAV2, NCKAP5, NDRG4, NDST3, NFASC, NHSL1, NIN, NKAIN1, NKAIN3, NLGN4X, NLGN4Y, NMNAT2, NOS1AP, NOVA1, NOVA2, NPAS3, NRCAM, NRG1, NRG3, NRXN1, NRXN2, NRXN3, NSG2, NTN1, NTN4, NTRK2, NTRK3, NXPH1, ONECUT1, ONECUT3, P2RX3, P2RY12, P2RY14, PAK3, PAK5, PAX2, PAX3, PAX8, PBX3, PCDH11X, PCDH11Y, PCDH9, PCSK2, PDE4B, PELI2, PHACTR1, PHACTR3, PHF21B, PHLPP1, PHYHIPL, PLA2G4A, PLCH1, PLEKHA5, PLEKHG1, PLEKHG4B, PLEKHH1, PLPPR1, POU2F2, POU3F2, POU3F3, POU6F2, PPFIA2, PPM1E, PPM1L, PREX1, PRKD1, PROX1, PTCHD4, PTN, PTPRN2, PTPRO, PTPRS, PTPRZ1, RAB3C, RAPGEF5, RBFOX3, RFX4, RGS20, RHBDL3, RHCG, RIC3, RIMBP2, RIMS1, RIMS2, RNF130, ROBO2, RPS6KA2, RTN1, SALL1, SALL3, SARM1, SATB2, SCN1A, SCN3A, SCN8A, SDK1, SEC11C, SEMA5B, SEMA6D, SEZ6L, SHANK2, SHC3, SHC4, SIPA1L2, SLAIN1, SLC1A2, SLC24A5, SLC35F1, SLC35F4, SLC35G2, SLC44A5, SLC4A8, SLC6A1, SLC6A5, SNAP91, SORBS2, SORCS1, SOX2, SOX5, SPECC1, SPOCK1, SPSB4, SRGAP3, SRRM3, SRRM4, ST8SIA1, ST8SIA2, ST8SIA4, STMN2, STMN4, STON2, SV2C, SVOP, SYT11, SYT14, SYT16, SYT17, TACR1, TAGLN3, TENM2, TFAP2B, THSD7A, TLL2, TMEM132B, TMEM178B, TOX, TOX3, TRIM2, TRIM24, TRIM9, TRPC4, TRPM3, TSPAN5, TTYH1, TUNAR, UNC5B, UNC79, VAT1L, VSTM2A, WDR17, WDR49, WNT7B, WSCD1, XKR4, ZBTB16, ZNF536, ZNF69, ZNF804A, ZSWIM5
